Paper: PMC7277035
Source: Rummagene, which extracts columns of genes from supplementary tables. Genes are given as human symbols even where the study used another organism, and not in the table's order.

Column: ECAM2020-7658342.nxml--Gene_names
Caption: HCT on lung cancer (detailed information of these 11 hub genes is shown in **Table 3**)  Detailed information of major hub genes in PPI networkAKT1TP53MAPK1MAPK8JUNEGFRVEGFAIL-6INSTNFMYC
Genes (11): JUN, MAPK8, IL6, INS, TNF, AKT1, MAPK1, VEGFA, MYC, EGFR, TP53
